Paper: PMC13798993
Source: Rummagene, which extracts columns of genes from supplementary tables. Genes are given as human symbols even where the study used another organism, and not in the table's order.

Column: v1.xml-Table_2-Gene
Genes (10): MEF2A, CNTN6, ADAMTS17, DNTTIP1, TNNC2, UBE2C, IGSF3, CTNND2, TGFA, RHOA
